Paper: PMC11852009
Gene lists read by software from the paper's tables and supplementary files (Rummagene). Names were converted to human gene symbols, whatever the organism studied; row order is not kept.

Column: biomedicines-13-00262.nxml-Table_3-Target_Gene; biomedicines-13-00262.nxml-Table_4-Gene
Genes (7): AR, CYP19A1, IGF1, POMC, TGFB1, TP53, VEGFA
